Paper: PMC10883968
Source: Rummagene, which extracts columns of genes from supplementary tables. Genes are given as human symbols even where the study used another organism, and not in the table's order.

Column: 41598_2024_53515_MOESM1_ESM.xlsx-Sheet1-Primers_sequences_in_qRT-PCR
Genes (6): GAPDH SLC1A5 SP1 NOX4 GLS2 MTF1
